Gene lists read by software from the paper's tables and supplementary files (Rummagene). Names were converted to human gene symbols, whatever the organism studied; row order is not kept.

Genes (30): XPA, ATR, ATM, RAD51, POLH, MC1R, NBN, ERCC6, RAD18, DDB1, XRCC1, XRCC5, CHEK2, PCNA, MAPK8, H2AX, DDB2, CHEK1, BRCA1, XRCC6, TP53, CDKN1A, ERCC5, TP53BP1, MRE11, XPC, MDC1, RAD50, CUL4A, PRKDC
Column: nihms817381.nxml--Gene_symbol
Caption: group has used literature mining to identify possible candidate genes for this proposed study (**Table A**)  Potential candidate genes for comprehensive study of radiation quality and dose-rate effectsING1NFKB1IER3UVRAGCUL4BRAD1PAXIP1LIG3RAD23BRPA3TERTMAPK1DCLRE1AGTF2H4CCNB1DCLRE1BVRK1REV3LC11ORF31BRIP1RPS6KA5GADD45BHIST1H1AUBE2V2CUL1SMC1AEXO1SPRR2BSPRR2ESFR1

Genes (30): ERCC3, UBE2D3, RPA1, CDC25A, ERCC8, ERCC2, CDC25C, RAD52, GADD45A, RAD9A, MAPK14, RNF8, UIMC1, APEX1, XRCC3, REV1, RBX1, OGG1, RAD51B, DTL, ERCC4, BARD1, PARP1, FANCD2, TOPBP1, MDM2, XRCC4, PPM1D, RPA2, DCLRE1C
Column: nihms817381.nxml--Gene_symbol_1

Genes (30): MMP1, XRCC2, RAD17, UBE2A, NTHL1, NHEJ1, UBE2B, JUN, ABL1, POLI, POLK, RBBP8, KAT5, ATRIP, BRCA2, LIG4, ELAVL1, PNKP, BLM, BABAM2, UBC, APLF, TRIM29, ABRAXAS1, POLD1, KIN, MAPK9, BRCC3, AKT1, BAX
Column: nihms817381.nxml--Gene_symbol_2

Genes (30): COP1, TLK1, HIPK2, CDK1, UVSSA, MAPKAPK2, POLE, RRM2B, ATF2, CELF2, BCL2L1, TP53I3, PLK1, WRN, ATMIN, MSH4, WEE1, CLSPN, RAD54L, PLK3, CASP3, UBB, SETMAR, SMUG1, CDT1, MCL1, CDC25B, RNF168, ERCC1, RECQL4
Column: nihms817381.nxml--Gene_symbol_3

Genes (29): NFKB1, MAPK1, CCNB1, RAD1, UBE2V2, SMC1A, CUL1, UVRAG, H1-1, GADD45B, CUL4B, DCLRE1B, REV3L, SPRR2E, EXO1, IER3, PAXIP1, RPA3, SPRR2B, BRIP1, GTF2H4, ING1, RPS6KA5, RAD23B, LIG3, SFR1, DCLRE1A, TERT, VRK1
Column: nihms817381.nxml--Gene_symbol_4

Paper: PMC5613937
